Source: Rummagene, which extracts columns of genes from supplementary tables. Genes are given as human symbols even where the study used another organism, and not in the table's order.

Genes (6): CDH2, GAPDH, LEP, POSTN, TIMP1, VEGFC
Column: etm-22-03-10455.nxml--A_primer_sequences_for_RT-qPCR
Caption: and normalized to that of GAPDH (19). All the primer sequences are listed in **Table I**  Sequences of the primers and siRNAsNameGAPDHCDH2LEPPOSTNTIMP1VEGFCB, siRNA sequences used for silencingControl

Paper: PMC8343572
